Paper: PMC5915180
Gene lists read by software from the paper's tables and supplementary files (Rummagene). Names were converted to human gene symbols, whatever the organism studied; row order is not kept.

Column: EHP1275.nxml--Gene_ID
Caption: It is important to note that of 65**4**  Down-regulated genes selected for validation and further analysisCDKN1AMMP3CSF2CCND1HMGA2SERPINB5MYEOVMMP1
Genes (8): CCND1, CDKN1A, CSF2, HMGA2, MMP1, MMP3, MYEOV, SERPINB5
